Paper: PMC7979764
Gene lists read by software from the paper's tables and supplementary files (Rummagene). Names were converted to human gene symbols, whatever the organism studied; row order is not kept.

Column: 41467_2021_21892_MOESM2_ESM.xlsx-Sheet1-Gene_symbol
Caption: and preprocessed the data (see “Methods” section), performed batch correction using scanorama4 (Supplementary Fig. **1**)  Supplementary Data 1
Genes (35): TCF21 LCP1 LUM IFI6 CDH5 DCN TEK ACTA2 TMSB4X PITX2 IRX4 CSF1R CD34 TNNT2 NPC2 NFATC1 TNNC1 SOX9 COL3A1 HBZ NPR3 NKX2-5 RGS5 WT1 TM4SF18 MSX1 APLN TAGLN TGFB2 FABP5 ALDH1A2 MYH11 PECAM1 TBX18 POSTN

Column: 41467_2021_21892_MOESM4_ESM.xlsx-Sheet1-Gene_Symbol
Caption: A two-step hybridization strategy with split probe design and Hybridization Chain Reaction HCR v**3**  Supplementary Data 3
Genes (13): AGRN PDGFRB CDH5 GAPDH TBX5 TEK NPR3 TCF21 TBX20 TMSB4X LUM POSTN TNNT2

Column: 41467_2021_21892_MOESM3_ESM.xlsx-Sheet1-Gene_Symbol
Caption: single-cell transcriptomes from the epicardial, endocardial, and myocardial lineages (Supplementary Fig. 1f, Supplementary Data **2**)  Supplementary Data 2
Genes (12): RARRES1 MDK EGFL7 AGRN SNAI1 FN1 BMP4 PODXL TEK ENG MYL10 MB
